Source: Rummagene, which extracts columns of genes from supplementary tables. Genes are given as human symbols even where the study used another organism, and not in the table's order.

Genes (18): THBS1, HSPG2, COL5A2, COL1A1, SEL1L, COL14A1, THBS2, COL5A1, COL8A1, COL7A1, CERT1, COL1A2, TNC, COL11A1, FN1, COL2A1, COL3A1, COL12A1
Column: v1.xml--Gene_Symbol

Paper: PMC7855915
